Gene lists read by software from the paper's tables and supplementary files (Rummagene). Names were converted to human gene symbols, whatever the organism studied; row order is not kept.

Genes (5): PLVAP, RPLP0, NTRK2, TEK, KIT
Column: 41467_2024_49545_MOESM1_ESM.pdf-4-Gene

Genes (10): CTNNB1, MLXIPL, RRP1B, STAT3, TP53, YAP1, NFAT5, MYC, MYCN, NFKBIA
Column: 41467_2024_49545_MOESM4_ESM.xlsx-Fig_1-Fig_1E

Genes (9): NFE2L2, CTNNB1, MYC, YAP1, TP53, HIF1A, MLXIPL, MYCN, NFKBIA
Column: 41467_2024_49545_MOESM4_ESM.xlsx-Fig_2-Fig_2G

Paper: PMC11211333
